Source: Rummagene, which extracts columns of genes from supplementary tables. Genes are given as human symbols even where the study used another organism, and not in the table's order.

Genes (11): ABCC1, EFEMP1, EIF1, HES4, LSM7, MKRN1, NFKB1, PSAT1, SNRPF, SSBP2, TNIP1
Column: gkac516.nxml--Gene_name
Caption: or absence of TNF-α for both J-Lat (case) and Jurkat (control) groups (Supplementary Table S**2**)  DGE in the J-Lat 10.6 case group elicited by TNF-αTNFAIP3*LIMD2*NFKBIA*BIRC2*MYO7B*FBLN2*NFKB2*TRAF4*RNASEK*SSBP2SNRPFMKRN1NFKB1EFEMP1ABCC1PSAT1LSM7EIF1TNIP1HES4

Paper: PMC9508845
